Gene lists read by software from the paper's tables and supplementary files (Rummagene). Names were converted to human gene symbols, whatever the organism studied; row order is not kept.

Genes (8): GABRR2, HMGN5, MNS1, NBL1, PLPP2, RGS14, SLC33A2, SNAI3
Column: Supplementaryfile1.docx-0-Genes

Genes (8): ACTB, GFRA1, KIT, MAP2K7, PCNA, PLPP2, RGS14, ZBTB16
Column: Supplementaryfile1.docx-1-Antibodies

Paper: PMC12061929
